Source: Rummagene, which extracts columns of genes from supplementary tables. Genes are given as human symbols even where the study used another organism, and not in the table's order.

Genes (8): MAPKAPK2 MAPKAPK3 PIM1 PIM2 PIM3 RPS6KA1 RPS6KB1 ULK1
Column: EMS189180-supplement-Data_S6.xlsx-Fig_2A-Quantification_of_GBP1_phosphorylation; EMS189180-supplement-Data_S6.xlsx-Fig_S5B-Analysis_of_siRNA_efficiency_in_THP-1_WT_cells
Caption: available in the main text or the supplementary materials. For underlying data see Data S1-**S6**

Genes (1229): A2M A2ML1 AARS1 AARS2 ABCD3 ABCE1 ABHD10 ABHD12 ABHD16A ACAA1 ACAA2 ACAD9 ACADVL ACAT1 ACBD3 ACO2 ACOT9 ACOX1 ACP7 ACSL1 ACSL3 ACSL5 ACTBL2 ACTG1 ACTN1 ACTN4 ACTR1A ACTR2 ACTR3 ADAM10 ADAR ADH5 AFF3 AFG3L2 AGPAT5 AGPS AGTRAP AHCY AHNAK AIFM1 AIP AK2 AKAP8L ALDH18A1 ALDH1L2 ALDH2 ALDH5A1 ALDH6A1 ALDH9A1 ALDOC ALOX12B ALYREF ANP32E ANPEP ANXA1 ANXA11 ANXA6 ANXA7 ANXA9 AP1S2 APBB1IP APEX1 APLP2 APMAP APOBEC3C APOD APOE APOL2 APOOL APRT ARF4 ARF6 ARG1 ARHGAP1 ARHGAP45 ARHGDIB ARL6IP5 ARL8B ARMCX3 ARPC1B ARPC2 ARPC3 ARPC5 ASAH1 ASPH ASPRV1 ATAD3A ATL3 ATP13A1 ATP1B3 ATP2A2 ATP5F1C ATP5F1D ATP5ME ATP5MF ATP5MG ATP5MK ATP5PD ATP5PF ATP5PO ATP6V0D1 ATP6V1A ATP6V1B2 ATP6V1E1 ATP6V1G1 ATP6V1H AZGP1 B2M BASP1 BCAP29 BCAP31 BCKDHA BCKDK BCLAF1 BID BLMH BPIFA1 BPIFB1 BRI3BP BUB3 BUD31 C1QBP C8orf82 CACYBP CALML3 CALML5 CALU CAMK2D CAND1 CANX CAP1 CAPN1 CAPNS1 CAPRIN1 CAPZA1 CAPZB CARS2 CASP14 CASP4 CAT CBX3 CCAR2 CCDC47 CCT3 CCT4 CCT6A CCT7 CCT8 CD276 CD44 CD63 CD68 CD70 CD81 CDC37 CDC50A CDC5L CDIPT CDK5RAP3 CDKN2AIP CDSN CEMIP CES1 CHCHD3 CHCHD7 CHD4 CHI3L1 CHID1 CHMP4B CHMP6 CHTOP CISD2 CKAP4 CKMT1A CLCC1 CLIC1 CLIC3 CLIC4 CLPB CLPP CLPTM1 CLPTM1L CLTA CLTC CNDP2 CNIH4 CNP CNPY2 COA6 COL14A1 COLGALT1 COMT COPA COPB1 COPB2 COPE COPZ1 CORO1A CORO1C COX4I1 COX5A COX5B COX6B1 COX6C COX7A2L COXFA4 CPA4 CPNE2 CPNE3 CPSF6 CPSF7 CPT1A CPT2 CRABP2 CRAT CRCT1 CRELD1 CRELD2 CRTAP CS CSNK2A2 CST6 CSTA CSTB CTBP1 CTPS1 CTSB CTSC CTSS CTSZ CWF19L2 CXCL10 CXCL9 CYB5R3 CYBA CYC1 CYCS CYFIP1 CYP4F22 DAD1 DAP3 DARS1 DARS2 DBN1 DBNL DBT DCAF1 DCD DCPS DCXR DDB1 DDN DDOST DDRGK1 DDX1 DDX17 DDX21 DDX23 DDX46 DEGS1 DEK DENR DGAT1 DHRS7 DHRS7B DHX15 DHX30 DHX9 DIAPH1 DLAT DLD DMBT1 DNAJA2 DNAJA3 DNAJB11 DNAJC10 DNAJC13 DNAJC19 DNAJC3 DNAJC8 DNM2 DOCK8 DPM1 DPP7 DPYSL2 DSC1 DSC3 DSG1 DYNC1H1 DYNC2H1 EBP ECH1 ECHS1 ECM1 EEF1B2 EEF1D EEF1G EEF2 EHD4 EIF3D EIF3E EIF3F EIF3I EIF3L EIF4E EIF4G2 EIF6 ELAVL1 ELOVL1 EMC1 EMC2 EMC3 EMILIN2 ENO1 EPB41L2 EPPK1 EPRS1 EPS8L1 ERGIC1 ERH ERLIN2 ERO1A ERP44 ESD ESYT2 ETF1 ETFA ETFB ETHE1 EVI2B EVL EVPL EWSR1 FABP5 FAF2 FAHD1 FAM120A FAM3C FASN FAT1 FAU FBL FCER1G FDPS FEN1 FERMT2 FERMT3 FH FIS1 FKBP2 FKBP8 FLNA FLOT1 FNDC3A FNDC3B FSCN1 FTH1 FTSJ3 FUBP1 FUS G3BP2 G6PD GAA GADD45GIP1 GALNT2 GATD3 GBP1 GBP3 GCDH GDF15 GDI1 GDI2 GFER GFPT1 GFUS GGH GJB2 GLG1 GLRX5 GLS GLTP GM2A GMFG GNA13 GNAI3 GNB1 GOLGA2 GOLGA5 GOLGB1 GOLIM4 GOLPH3 GORASP2 GOSR1 GOT2 GPC4 GPD2 GPX1 GRHPR GRN GRPEL1 GRSF1 GSDMA GSTP1 GUSB H1-0 H1-10 H1-3 H1-5 HACD3 HADH HADHA HADHB HAL HARS2 HDAC1 HDGF HDLBP HEBP1 HEXB HIBADH HIBCH HIGD1A HINT2 HK1 HLA-A HLA-B HLA-C HM13 HMGA1 HMGB2 HMGCL HMOX1 HMOX2 HNRNPA0 HNRNPA3 HNRNPAB HNRNPH1 HNRNPH2 HNRNPL HP1BP3 HS2ST1 HSD17B10 HSD17B11 HSD17B12 HSD17B4 HSDL2 HSP90AB1 HSPD1 HSPH1 HTATIP2 HYOU1 IARS2 ICAM1 IDE IDH2 IDH3A IDH3B IER3IP1 IFI16 IFI30 IGF2BP2 IGF2R IL36G IL4I1 ILF2 ILF3 IMMT IMPA1 IMPDH2 INPP5D IRAG2 ISG15 ITGA5 ITGB1 ITGB2 ITGB7 ITPR1 ITPR2 IVD IVL JAGN1 JUP KARS1 KATNAL2 KGD4 KHDRBS1 KHSRP KLK10 KPLCE KPNB1 KPRP KRT1 KRTCAP2 KTN1 KYNU LACRT LACTB LAMP1 LAMTOR1 LARS1 LASP1 LAT2 LBR LCE3D LCE6A LCN1 LDHB LEMD2 LETM1 LGALS1 LGALS3BP LGALS7 LGALS9 LGALSL LIMS1 LMAN1 LMAN2 LMF2 LMNA LMNB1 LMO7 LONP1 LPCAT2 LPL LRP10 LRPAP1 LRPPRC LRRC59 LRRC8C LRRFIP1 LSM2 LSM4 LTA4H LTF LYAR LYN LYZ M6PR MACROH2A1 MAGOH MAGT1 MALSU1 MANF MAP1S MAPK1IP1L MAPRE1 MAT2A MBNL1 MBOAT7 MCAT MCCC2 MCM6 MDH2 ME2 MFAP1 MGAT1 MGST3 MIA3 MLEC MMGT1 MMP14 MND1 MRM3 MRPL1 MRPL11 MRPL13 MRPL14 MRPL15 MRPL16 MRPL17 MRPL18 MRPL19 MRPL2 MRPL20 MRPL21 MRPL22 MRPL23 MRPL24 MRPL27 MRPL28 MRPL3 MRPL30 MRPL32 MRPL33 MRPL37 MRPL38 MRPL39 MRPL4 MRPL40 MRPL41 MRPL43 MRPL44 MRPL46 MRPL47 MRPL48 MRPL49 MRPL53 MRPL55 MRPL58 MRPL9 MRPS11 MRPS14 MRPS15 MRPS16 MRPS18A MRPS18B MRPS2 MRPS21 MRPS22 MRPS23 MRPS24 MRPS25 MRPS26 MRPS27 MRPS28 MRPS30 MRPS31 MRPS33 MRPS34 MRPS35 MRPS5 MRPS6 MRPS7 MRPS9 MRRF MSR1 MTA2 MTCH2 MTDH MTHFD1 MTHFD1L MTHFD2 MTIF2 MTPAP MTREX MTSS1 MVP MX2 MYDGF MYH14 MYH9 MYL6 MYO1C MYO1E MYO6 MYOF NAGA NAP1L1 NAP1L4 NAPA NAPRT NARS1 NASP NAT10 NAT14 NBAS NCAM1 NCBP1 NCCRP1 NCLN NDUFA12 NDUFA13 NDUFA5 NDUFA6 NDUFB10 NDUFB4 NDUFB9 NDUFS1 NDUFS2 NDUFS5 NDUFS8 NDUFV1 NDUFV2 NES NEU2 NFS1 NIPSNAP1 NIPSNAP2 NIPSNAP3A NNT NOMO1 NONO NOP16 NOP56 NOP58 NPC2 NPM1 NSF NSUN2 NUCB1 NUCLEOLIN NUDT5 NUP155 NUP210 OAT OCIAD1 OGDH OPA1 OTULINL P2RX4 P4HA1 P4HB PA2G4 PABPC4 PABPN1 PAFAH1B1 PARP1 PBXIP1 PC PCBP1 PCCA PCCB PCDH15 PCK2 PCMT1 PCYOX1 PDCD6 PDHB PDHX PDIA3 PDIA5 PDIA6 PDLIM2 PDPR PDS5A PEA15 PECAM1 PERP PEX11B PEX14 PFN1 PGAM1 PGAM5 PGD PGLS PGRMC2 PHB2 PHF5A PI3 PICALM PIGR PIP PIP4K2A PITPNB PITRM1 PKP1 PKP3 PLA2G4B PLA2G4C PLA2G4D PLA2G4E PLAUR PLD3 PLEK PLEKHO2 PLIN3 PLOD1 PLP2 PLRG1 PLS3 PMPCA PNN PNPLA6 PNPT1 POF1B POLDIP2 POLR2A POLR2H POLRMT PPA2 PPIF PPL PPM1G PPOX PPP2R1A PPP6C PPT1 PRDX1 PRDX3 PREB PREP PRKAR2A PRKCD PRKCSH PRKDC PRMT5 PRPF19 PRPF3 PRPF31 PRPF4 PRPF40A PRPF6 PRPF8 PRRC1 PSMA2 PSMA3 PSMA4 PSMA5 PSMA6 PSMB1 PSMB10 PSMB2 PSMB3 PSMB4 PSMB5 PSMB6 PSMB9 PSMC1 PSMC2 PSMC3 PSMC4 PSMC5 PSMD1 PSMD11 PSMD12 PSMD13 PSMD14 PSMD3 PSMD4 PSMD6 PSMD7 PSME1 PSME2 PSPC1 PTBP1 PTCD3 PTDSS1 PTGES3 PTGS1 PTPN1 PTPN6 PTPRE PTRH2 PTTG1IP PUF60 PURA PURB PUS1 PYCR2 PYGB QKI QSOX1 RAB10 RAB14 RAB18 RAB1A RAB1B RAB21 RAB27A RAB35 RAB39A RAB5A RAB5B RAB5C RAB7A RAB8B RABL3 RAC2 RACK1 RALA RALB RALY RAN RAP1A RAP1B RARS1 RAVER1 RBBP4 RBM14 RBM15 RBM22 RBM25 RBM3 RBM4 RCC2 RDH11 RER1 RFTN1 RIDA RNASE7 RNASET2 RNH1 RNMT RNPEP RNPS1 RPA1 RPL10 RPL10A RPL11 RPL13 RPL14 RPL15 RPL18 RPL18A RPL19 RPL21 RPL22 RPL23 RPL23A RPL27 RPL28 RPL29 RPL30 RPL31 RPL32 RPL34 RPL35 RPL35A RPL36 RPL37A RPL4 RPL5 RPL6 RPL7 RPL8 RPL9 RPLP1 RPLP2 RPN1 RPN2 RPRD1B RPS11 RPS12 RPS13 RPS14 RPS15 RPS16 RPS17 RPS18 RPS19 RPS20 RPS21 RPS23 RPS24 RPS25 RPS28 RPS3 RPS3A RPS4X RPS5 RPS6 RPS7 RPS8 RPS9 RRBP1 RRS1 RSL1D1 RTCB RTL4 RTN1 RTN3 RTRAF RUVBL1 RUVBL2 S100A10 S100A14 S100A16 S100A2 S100A4 S100A7 S100A8 S100A9 SACK1H SACM1L SAE1 SAFB SAFB2 SAMHD1 SARS2 SART1 SART3 SBSN SCAMP2 SCAMP3 SCARB2 SCCPDH SCFD1 SCO2 SCP2 SDC2 SDCBP SDF2 SDHA SDHB SDR9C7 SEC22B SEC23B SEC61B SEC62 SEC63 SEL1L SERINC1 SERPINB12 SERPINB13 SERPINB2 SERPINB3 SERPINB5 SERPINB8 SERPINH1 SF1 SF3A1 SF3A3 SF3B1 SF3B3 SF3B4 SF3B5 SF3B6 SFN SFPQ SFXN1 SFXN3 SFXN4 SGPL1 SH3GL1 SLC16A3 SLC1A5 SLC25A1 SLC25A10 SLC25A11 SLC25A20 SLC25A24 SLC25A3 SLC25A5 SLC27A3 SLC27A4 SLC2A1 SLC30A7 SLC33A1 SLC35E1 SLC38A2 SLC39A11 SLC39A7 SLC3A2 SLC4A7 SLC7A5 SLIRP SLMAP SLPI SMARCA5 SMC3 SMU1 SND1 SNRNP200 SNRPA SNRPA1 SNRPB2 SNRPC SNRPD1 SNRPD2 SNRPD3 SNRPE SNRPF SNTB1 SNU13 SNW1 SNX2 SNX9 SOD2 SP1 SPCS2 SPCS3 SPNS1 SPRR1A SPRR1B SPRR2A SPRR2B SPRR2D SPRR2E SPRR2F SPRR2G SPTLC1 SPTLC2 SRP14 SRP68 SRPRA SRPRB SRRM1 SRRT SRSF1 SRSF7 SRSF9 SSB SSBP1 SSR1 SSR3 SSR4 STAT1 STIM1 STK10 STOM STOML2 STRAP STT3B STX12 STX7 STXBP2 STXBP3 SUCLG1 SULT2B1 SUPT16H SUPV3L1 SYNCRIP TAF15 TAGLN2 TALDO1 TAP1 TAPBP TARS1 TARS2 TBL2 TBXAS1 TCIRG1 TCP1 TECR TEX11 TEX264 TF TFAM TFB1M TFRC TGFB1 TGM1 TGM3 TGOLN2 THOC1 THRAP3 THUMPD1 THYN1 TIMM50 TIMP1 TLN1 TM6SF1 TM9SF2 TM9SF4 TMCO1 TMED10 TMED4 TMED9 TMEM109 TMEM41B TMPO TMT1A TMT1B TMX1 TMX2 TMX3 TNPO1 TOMM20 TOMM70 TOP1 TOR1AIP1 TOR4A TPP1 TPT1 TRAM1 TRAP1 TREX2 TRIM25 TRIM28 TRIM29 TRMT10C TRPV2 TSLIG3B TST TTLL12 TTN TUBA1B TUBA1C TUBA4A TUBB6 TUFM TWF2 TXN TXNDC12 TXNDC17 TYROBP U2AF1 U2AF2 U2SURP UBR5 UBXN4 UBXN7 UCHL3 UFC1 UFL1 UGGT1 UNC45A UPP1 UQCC2 UQCRB UQCRC1 UQCRC2 UQCRH USP14 USP39 UTRN UXS1 VAMP8 VAPA VARS1 VASP VAT1 VDAC1 VDAC2 VDAC3 VKORC1 VTI1B WARS1 WDR5 XPO1 XRCC5 XRCC6 XRN2 YARS1 YBX1 YIF1A YIPF5 YOD1 YTHDC1 YWHAG YWHAH YWHAQ YWHAZ ZC3HAV1 ZCCHC8 ZFPL1 ZMPSTE24 ZNF326 ZYX
Column: EMS189180-supplement-Data_S3.xlsx-Supplemental_Data_S5-Gene_names
Caption: all 14-3-3 proteins, including significant interactions with 14-3-3β, ζ and σ (Fig. 3A and **Data S3**)

Genes (1230): A2M A2ML1 AARS1 AARS2 ABCD3 ABCE1 ABHD10 ABHD12 ABHD16A ACAA1 ACAA2 ACAD9 ACADVL ACAT1 ACBD3 ACO2 ACOT9 ACOX1 ACP7 ACSL1 ACSL3 ACSL5 ACTBL2 ACTG1 ACTN1 ACTN4 ACTR1A ACTR2 ACTR3 ADAM10 ADAR ADH5 AFF3 AFG3L2 AGPAT5 AGPS AGTRAP AHCY AHNAK AIFM1 AIP AK2 AKAP8L ALDH18A1 ALDH1L2 ALDH2 ALDH5A1 ALDH6A1 ALDH9A1 ALDOC ALOX12B ALYREF ANP32E ANPEP ANXA1 ANXA11 ANXA6 ANXA7 ANXA9 AP1S2 APBB1IP APEX1 APLP2 APMAP APOBEC3C APOD APOE APOL2 APOOL APRT ARF4 ARF6 ARG1 ARHGAP1 ARHGAP45 ARHGDIB ARL6IP5 ARL8B ARMCX3 ARPC1B ARPC2 ARPC3 ARPC5 ASAH1 ASPH ASPRV1 ATAD3A ATL3 ATP13A1 ATP1B3 ATP2A2 ATP5F1C ATP5F1D ATP5ME ATP5MF ATP5MG ATP5MK ATP5PD ATP5PF ATP5PO ATP6V0D1 ATP6V1A ATP6V1B2 ATP6V1E1 ATP6V1G1 ATP6V1H AZGP1 B2M BASP1 BCAP29 BCAP31 BCKDHA BCKDK BCLAF1 BID BLMH BPIFA1 BPIFB1 BRI3BP BUB3 BUD31 C1QBP C8orf82 CACYBP CALML3 CALML5 CALU CAMK2D CAND1 CANX CAP1 CAPN1 CAPNS1 CAPRIN1 CAPZA1 CAPZB CARS2 CASP14 CASP4 CAT CBX3 CCAR2 CCDC47 CCT3 CCT4 CCT6A CCT7 CCT8 CD276 CD44 CD63 CD68 CD70 CD81 CDC37 CDC50A CDC5L CDIPT CDK5RAP3 CDKN2AIP CDSN CEMIP CES1 CHCHD3 CHCHD7 CHD4 CHI3L1 CHID1 CHMP4B CHMP6 CHTOP CISD2 CKAP4 CKMT1A CLCC1 CLIC1 CLIC3 CLIC4 CLPB CLPP CLPTM1 CLPTM1L CLTA CLTC CNDP2 CNIH4 CNP CNPY2 COA6 COL14A1 COLGALT1 COMT COPA COPB1 COPB2 COPE COPZ1 CORO1A CORO1C COX4I1 COX5A COX5B COX6B1 COX6C COX7A2L COXFA4 CPA4 CPNE2 CPNE3 CPSF6 CPSF7 CPT1A CPT2 CRABP2 CRAT CRCT1 CRELD1 CRELD2 CRTAP CS CSNK2A2 CST6 CSTA CSTB CTBP1 CTPS1 CTSB CTSC CTSS CTSZ CWF19L2 CXCL10 CXCL9 CYB5R3 CYBA CYC1 CYCS CYFIP1 CYP4F22 DAD1 DAP3 DARS1 DARS2 DBN1 DBNL DBT DCAF1 DCD DCPS DCXR DDB1 DDN DDOST DDRGK1 DDX1 DDX17 DDX21 DDX23 DDX46 DEGS1 DEK DENR DGAT1 DHRS7 DHRS7B DHX15 DHX30 DHX9 DIAPH1 DLAT DLD DMBT1 DNAJA2 DNAJA3 DNAJB11 DNAJC10 DNAJC13 DNAJC19 DNAJC3 DNAJC8 DNM2 DOCK8 DPM1 DPP7 DPYSL2 DSC1 DSC3 DSG1 DYNC1H1 DYNC2H1 EBP ECH1 ECHS1 ECM1 EEF1B2 EEF1D EEF1G EEF2 EHD4 EIF3D EIF3E EIF3F EIF3I EIF3L EIF4E EIF4G2 EIF6 ELAVL1 ELOVL1 EMC1 EMC2 EMC3 EMILIN2 ENO1 EPB41L2 EPPK1 EPRS1 EPS8L1 ERGIC1 ERH ERLIN2 ERO1A ERP44 ESD ESYT2 ETF1 ETFA ETFB ETHE1 EVI2B EVL EVPL EWSR1 FABP5 FAF2 FAHD1 FAM120A FAM3C FASN FAT1 FAU FBL FCER1G FDPS FEN1 FERMT2 FERMT3 FH FIS1 FKBP2 FKBP8 FLNA FLOT1 FNDC3A FNDC3B FSCN1 FTH1 FTSJ3 FUBP1 FUS G3BP2 G6PD GAA GADD45GIP1 GALNT2 GATD3 GBP1 GBP3 GCDH GDF15 GDI1 GDI2 GFER GFPT1 GFUS GGH GJB2 GLG1 GLRX5 GLS GLTP GM2A GMFG GNA13 GNAI3 GNB1 GOLGA2 GOLGA5 GOLGB1 GOLIM4 GOLPH3 GORASP2 GOSR1 GOT2 GPC4 GPD2 GPX1 GRHPR GRN GRPEL1 GRSF1 GSDMA GSTP1 GUSB H1-0 H1-10 H1-3 H1-5 HACD3 HADH HADHA HADHB HAL HARS2 HDAC1 HDGF HDLBP HEBP1 HEXB HIBADH HIBCH HIGD1A HINT2 HK1 HLA-A HLA-B HLA-C HM13 HMGA1 HMGB2 HMGCL HMOX1 HMOX2 HNRNPA0 HNRNPA3 HNRNPAB HNRNPDL HNRNPH1 HNRNPH2 HNRNPL HP1BP3 HS2ST1 HSD17B10 HSD17B11 HSD17B12 HSD17B4 HSDL2 HSP90AB1 HSPD1 HSPH1 HTATIP2 HYOU1 IARS2 ICAM1 IDE IDH2 IDH3A IDH3B IER3IP1 IFI16 IFI30 IGF2BP2 IGF2R IL36G IL4I1 ILF2 ILF3 IMMT IMPA1 IMPDH2 INPP5D IRAG2 ISG15 ITGA5 ITGB1 ITGB2 ITGB7 ITPR1 ITPR2 IVD IVL JAGN1 JUP KARS1 KATNAL2 KGD4 KHDRBS1 KHSRP KLK10 KPLCE KPNB1 KPRP KRT1 KRTCAP2 KTN1 KYNU LACRT LACTB LAMP1 LAMTOR1 LARS1 LASP1 LAT2 LBR LCE3D LCE6A LCN1 LDHB LEMD2 LETM1 LGALS1 LGALS3BP LGALS7 LGALS9 LGALSL LIMS1 LMAN1 LMAN2 LMF2 LMNA LMNB1 LMO7 LONP1 LPCAT2 LPL LRP10 LRPAP1 LRPPRC LRRC59 LRRC8C LRRFIP1 LSM2 LSM4 LTA4H LTF LYAR LYN LYZ M6PR MACROH2A1 MAGOH MAGT1 MALSU1 MANF MAP1S MAPK1IP1L MAPRE1 MAT2A MBNL1 MBOAT7 MCAT MCCC2 MCM6 MDH2 ME2 MFAP1 MGAT1 MGST3 MIA3 MLEC MMGT1 MMP14 MND1 MRM3 MRPL1 MRPL11 MRPL13 MRPL14 MRPL15 MRPL16 MRPL17 MRPL18 MRPL19 MRPL2 MRPL20 MRPL21 MRPL22 MRPL23 MRPL24 MRPL27 MRPL28 MRPL3 MRPL30 MRPL32 MRPL33 MRPL37 MRPL38 MRPL39 MRPL4 MRPL40 MRPL41 MRPL43 MRPL44 MRPL46 MRPL47 MRPL48 MRPL49 MRPL53 MRPL55 MRPL58 MRPL9 MRPS11 MRPS14 MRPS15 MRPS16 MRPS18A MRPS18B MRPS2 MRPS21 MRPS22 MRPS23 MRPS24 MRPS25 MRPS26 MRPS27 MRPS28 MRPS30 MRPS31 MRPS33 MRPS34 MRPS35 MRPS5 MRPS6 MRPS7 MRPS9 MRRF MSR1 MTA2 MTCH2 MTDH MTHFD1 MTHFD1L MTHFD2 MTIF2 MTPAP MTREX MTSS1 MVP MX2 MYDGF MYH14 MYH9 MYL6 MYO1C MYO1E MYO6 MYOF NAGA NAP1L1 NAP1L4 NAPA NAPRT NARS1 NASP NAT10 NAT14 NBAS NCAM1 NCBP1 NCCRP1 NCLN NDUFA12 NDUFA13 NDUFA5 NDUFA6 NDUFB10 NDUFB4 NDUFB9 NDUFS1 NDUFS2 NDUFS5 NDUFS8 NDUFV1 NDUFV2 NES NEU2 NFS1 NIPSNAP1 NIPSNAP2 NIPSNAP3A NNT NOMO1 NONO NOP16 NOP56 NOP58 NPC2 NPM1 NSF NSUN2 NUCB1 NUCLEOLIN NUDT5 NUP155 NUP210 OAT OCIAD1 OGDH OPA1 OTULINL P2RX4 P4HA1 P4HB PA2G4 PABPC4 PABPN1 PAFAH1B1 PARP1 PBXIP1 PC PCBP1 PCCA PCCB PCDH15 PCK2 PCMT1 PCYOX1 PDCD6 PDHB PDHX PDIA3 PDIA5 PDIA6 PDLIM2 PDPR PDS5A PEA15 PECAM1 PERP PEX11B PEX14 PFN1 PGAM1 PGAM5 PGD PGLS PGRMC2 PHB2 PHF5A PI3 PICALM PIGR PIP PIP4K2A PITPNB PITRM1 PKP1 PKP3 PLA2G4B PLA2G4C PLA2G4D PLA2G4E PLAUR PLD3 PLEK PLEKHO2 PLIN3 PLOD1 PLP2 PLRG1 PLS3 PMPCA PNN PNPLA6 PNPT1 POF1B POLDIP2 POLR2A POLR2H POLRMT PPA2 PPIF PPL PPM1G PPOX PPP2R1A PPP6C PPT1 PRDX1 PRDX3 PREB PREP PRKAR2A PRKCD PRKCSH PRKDC PRMT5 PRPF19 PRPF3 PRPF31 PRPF4 PRPF40A PRPF6 PRPF8 PRRC1 PSMA2 PSMA3 PSMA4 PSMA5 PSMA6 PSMB1 PSMB10 PSMB2 PSMB3 PSMB4 PSMB5 PSMB6 PSMB9 PSMC1 PSMC2 PSMC3 PSMC4 PSMC5 PSMD1 PSMD11 PSMD12 PSMD13 PSMD14 PSMD3 PSMD4 PSMD6 PSMD7 PSME1 PSME2 PSPC1 PTBP1 PTCD3 PTDSS1 PTGES3 PTGS1 PTPN1 PTPN6 PTPRE PTRH2 PTTG1IP PUF60 PURA PURB PUS1 PYCR2 PYGB QKI QSOX1 RAB10 RAB14 RAB18 RAB1A RAB1B RAB21 RAB27A RAB35 RAB39A RAB5A RAB5B RAB5C RAB7A RAB8B RABL3 RAC2 RACK1 RALA RALB RALY RAN RAP1A RAP1B RARS1 RAVER1 RBBP4 RBM14 RBM15 RBM22 RBM25 RBM3 RBM4 RCC2 RDH11 RER1 RFTN1 RIDA RNASE7 RNASET2 RNH1 RNMT RNPEP RNPS1 RPA1 RPL10 RPL10A RPL11 RPL13 RPL14 RPL15 RPL18 RPL18A RPL19 RPL21 RPL22 RPL23 RPL23A RPL27 RPL28 RPL29 RPL30 RPL31 RPL32 RPL34 RPL35 RPL35A RPL36 RPL37A RPL4 RPL5 RPL6 RPL7 RPL8 RPL9 RPLP1 RPLP2 RPN1 RPN2 RPRD1B RPS11 RPS12 RPS13 RPS14 RPS15 RPS16 RPS17 RPS18 RPS19 RPS20 RPS21 RPS23 RPS24 RPS25 RPS28 RPS3 RPS3A RPS4X RPS5 RPS6 RPS7 RPS8 RPS9 RRBP1 RRS1 RSL1D1 RTCB RTL4 RTN1 RTN3 RTRAF RUVBL1 RUVBL2 S100A10 S100A14 S100A16 S100A2 S100A4 S100A7 S100A8 S100A9 SACK1H SACM1L SAE1 SAFB SAFB2 SAMHD1 SARS2 SART1 SART3 SBSN SCAMP2 SCAMP3 SCARB2 SCCPDH SCFD1 SCO2 SCP2 SDC2 SDCBP SDF2 SDHA SDHB SDR9C7 SEC22B SEC23B SEC61B SEC62 SEC63 SEL1L SERINC1 SERPINB12 SERPINB13 SERPINB2 SERPINB3 SERPINB5 SERPINB8 SERPINH1 SF1 SF3A1 SF3A3 SF3B1 SF3B3 SF3B4 SF3B5 SF3B6 SFN SFPQ SFXN1 SFXN3 SFXN4 SGPL1 SH3GL1 SLC16A3 SLC1A5 SLC25A1 SLC25A10 SLC25A11 SLC25A20 SLC25A24 SLC25A3 SLC25A5 SLC27A3 SLC27A4 SLC2A1 SLC30A7 SLC33A1 SLC35E1 SLC38A2 SLC39A11 SLC39A7 SLC3A2 SLC4A7 SLC7A5 SLIRP SLMAP SLPI SMARCA5 SMC3 SMU1 SND1 SNRNP200 SNRPA SNRPA1 SNRPB2 SNRPC SNRPD1 SNRPD2 SNRPD3 SNRPE SNRPF SNTB1 SNU13 SNW1 SNX2 SNX9 SOD2 SP1 SPCS2 SPCS3 SPNS1 SPRR1A SPRR1B SPRR2A SPRR2B SPRR2D SPRR2E SPRR2F SPRR2G SPTLC1 SPTLC2 SRP14 SRP68 SRPRA SRPRB SRRM1 SRRT SRSF1 SRSF7 SRSF9 SSB SSBP1 SSR1 SSR3 SSR4 STAT1 STIM1 STK10 STOM STOML2 STRAP STT3B STX12 STX7 STXBP2 STXBP3 SUCLG1 SULT2B1 SUPT16H SUPV3L1 SYNCRIP TAF15 TAGLN2 TALDO1 TAP1 TAPBP TARS1 TARS2 TBL2 TBXAS1 TCIRG1 TCP1 TECR TEX11 TEX264 TF TFAM TFB1M TFRC TGFB1 TGM1 TGM3 TGOLN2 THOC1 THRAP3 THUMPD1 THYN1 TIMM50 TIMP1 TLN1 TM6SF1 TM9SF2 TM9SF4 TMCO1 TMED10 TMED4 TMED9 TMEM109 TMEM41B TMPO TMT1A TMT1B TMX1 TMX2 TMX3 TNPO1 TOMM20 TOMM70 TOP1 TOR1AIP1 TOR4A TPP1 TPT1 TRAM1 TRAP1 TREX2 TRIM25 TRIM28 TRIM29 TRMT10C TRPV2 TSLIG3B TST TTLL12 TTN TUBA1B TUBA1C TUBA4A TUBB6 TUFM TWF2 TXN TXNDC12 TXNDC17 TYROBP U2AF1 U2AF2 U2SURP UBR5 UBXN4 UBXN7 UCHL3 UFC1 UFL1 UGGT1 UNC45A UPP1 UQCC2 UQCRB UQCRC1 UQCRC2 UQCRH USP14 USP39 UTRN UXS1 VAMP8 VAPA VARS1 VASP VAT1 VDAC1 VDAC2 VDAC3 VKORC1 VTI1B WARS1 WDR5 XPO1 XRCC5 XRCC6 XRN2 YARS1 YBX1 YIF1A YIPF5 YOD1 YTHDC1 YWHAG YWHAH YWHAQ YWHAZ ZC3HAV1 ZCCHC8 ZFPL1 ZMPSTE24 ZNF326 ZYX
Column: EMS189180-supplement-Data_S4.xlsx-Supplemental_Data_S6-Gene_names
Caption: interaction with host-derived actin and parasite-derived TgROP5 compared to uninfected cells (Fig. 5G and **Data S4**)

Paper: PMC7615196
